Paper: PMC3251036
Source: Rummagene, which extracts columns of genes from supplementary tables. Genes are given as human symbols even where the study used another organism, and not in the table's order.

Column: 1471-2202-12-113.nxml--Gene
Caption: of the Solulin cohort were expressed as percentages of the latter (Figure 3, table **2**)  Gene expression of IL-1β, IL-6, TNF-α, CD11B, MMP-9 and GFAP after 2 h of tMCAO and 24 h post-reperfusionGeneIL-1βIL-6TNF-αMMP-9CD11BGFAP
Genes (5): HPRT1, MMP9, ITGAM, IL6, GFAP
